Paper: PMC12213648
Gene lists read by software from the paper's tables and supplementary files (Rummagene). Names were converted to human gene symbols, whatever the organism studied; row order is not kept.

Column: DataSheet1.pdf-1-CD14
Genes (17): LAMP1 NCR3 ITGA1 KLRC2 CD19 KLRC1 CD274 THY1 CD14 CD69 IL7R KLRK1 CD33 PTPRC ITGAE NCAM1 B3GAT1
